Paper: PMC8020201
Source: Rummagene, which extracts columns of genes from supplementary tables. Genes are given as human symbols even where the study used another organism, and not in the table's order.

Column: or-45-05-8024.nxml--Antibodies
Caption: only KCNC1 expression affected disease-free survival in patients with seminomas (Fig. 2C and D; **Table III**)  Disease-free survival of the differentially methylated genesKCNC1KIAA0513LRMPPTPRCFMN2FMO3PIK3CGSLC18A2TUBB8SNORD37NKPD1BLK
Genes (5): BAX BCL2 DNMT3A GAPDH KCNC1

Column: or-45-05-8024.nxml--Gene
Genes (11): BLK FMN2 FMO3 IRAG2 KCNC1 KIAA0513 NKPD1 PIK3CG PTPRC SLC18A2 TUBB8
